Paper: PMC8508534
Gene lists read by software from the paper's tables and supplementary files (Rummagene). Names were converted to human gene symbols, whatever the organism studied; row order is not kept.

Column: ijerph-18-10438.nxml--Code
Caption: includes unigrams, bigrams and trigrams, while keeping all the features, have been included in **Table 4**  Classification performanceC1neutralin favorC2C3C4C5C6C7C8C9
Genes (7): C2, C5, C3, C6, C4A, C7, C9
